Paper: PMC6716463
Source: Rummagene, which extracts columns of genes from supplementary tables. Genes are given as human symbols even where the study used another organism, and not in the table's order.

Column: Table_1.docx-0-Gene
Caption: Seven genes were selected from earlier relevant reports ( **Supplementary Table 1**)  Click here for additional data file
Genes (5): MTHFR, FPGS, GGH, SLC19A1, DHFR

Column: fphar-10-00944.nxml--Classification
Caption: ADRs were detected in the pemetrexed plus platinum groups. The results are shown in **Table 2**  Summary of association analysis of SNP site and ADRs resultsAll patientsSLC19A1MTHFRATICGGHPemetrexed-treated patientsFPGS
Genes (5): GGH, ATIC, MTHFR, SLC19A1, FPGS
